Paper: PMC7278205
Gene lists read by software from the paper's tables and supplementary files (Rummagene). Names were converted to human gene symbols, whatever the organism studied; row order is not kept.

Column: 12859_2020_3543_MOESM1_ESM.docx-3-Gene_Symbol
Caption: (https://github.com/lfj95/FJL-model). The details of experimental settings in compared methods are described in the Supplementary **Methods**  Additional file 1: Table S1. The differences of experimental settings between the compared method in the reference and in this article. Table S2. Gene selection result of FCBFSearch with 10 times of 10-fold cross validation in training set. Table S3. Gene selection result of joint statistical measures, following 30 genes were removed during this process. Table S4. Functional roles of 23 hub genes with selected times ≥8. Table S5. The performance of machine learning-based models using the value of FPKM and RSEM respectively
Genes (19): ATG13, C22orf23, CACNA1D, CASP9, CDC20B, CTSG, F2RL1, GLP1R, GPR68, HBG1, HUS1B, IL31RA, KEL, MRGPRX2, PLA2G2A, RNF115, RXRA, STH, UFSP2
